Paper: PMC11240496
Source: Rummagene, which extracts columns of genes from supplementary tables. Genes are given as human symbols even where the study used another organism, and not in the table's order.

Column: animals-14-01998.nxml-Table_1-Gene_ID; animals-14-01998.nxml-Table_1-Gene_Name
Genes (10): CXCL13, PHF11, CX3CR1, CMPK2, USP18, CEP20, IFI6, PRTFDC1, NID1, EZH2

Column: animals-14-01998.nxml-Table_2-Gene_ID; animals-14-01998.nxml-Table_2-Gene_Name
Genes (7): BAG3, SCN1B, TAGLN, NT5C1A, POPDC2, HSPB8, MAFF
